Paper: PMC13729070
Source: Rummagene, which extracts columns of genes from supplementary tables. Genes are given as human symbols even where the study used another organism, and not in the table's order.

Column: mmc4.pdf-0-STs
Genes (5): KLF6, RECK, SDCBP, ST13, ST14

Column: mmc4.pdf-1-ST16
Genes (7): CADM1, CDK2AP1, CRYBG1, DENND2B, IL24, MMP11, ST18
